Paper: PMC9024400
Gene lists read by software from the paper's tables and supplementary files (Rummagene). Names were converted to human gene symbols, whatever the organism studied; row order is not kept.

Column: Table1.xlsx-DX1515_20D2319547R-Unnamed_4
Caption: Click here for additional data file
Genes (335): ABCA2 ABCA3 ABCA4 ABCC8 ABCD1 ACADSB ACAN ACTC1 ADAM10 ADAMTSL4 ADGRV1 ADRB3 AGBL1 AKAP9 ALDH6A1 ALG3 ALMS1 AMPD3 ANK3 ANTXR1 AP1S1 AR ARHGAP31 ASH1L ASPM ASPN ATAD3A ATN1 ATP1A3 ATP2A1 ATP2B3 ATP8A2 ATP8B1 ATR ATXN1 ATXN3 B3GLCT BACH2 BCL11B BEST1 BFSP1 BICD2 BLTP1 BMP2 C3 CACNA1C CACNA1E CACNA2D2 CACNA2D4 CACNB2 CCDC174 CCDC88A CD19 CD244 CD4 CDON CEP135 CEP170B CETP CFH CFTR CHIT1 CHRNG CHST14 CISD2 CLDN14 CNTNAP1 COL18A1 COL25A1 COL2A1 COL4A1 COL4A4 COL7A1 COL9A3 CP CPSF1 CR1 CSF2RA CTCF CTNS CYP4V2 D2HGDH DAZL DBT DCDC2 DCTN1 DENND5A DHCR7 DHTKD1 DLL3 DNAH17 DNAH6 DNAJB11 DOCK8 DPH1 DSP DUOX2 DYNC1H1 ECHS1 EEA1 EGLN1 EGR2 EHHADH EIF2AK1 ELMO2 EPB41L1 EPG5 ERBB4 ERCC4 ERF ERMAP F12 F5 FANCL FGA FH FOXC1 FOXD3 FOXP2 FREM2 FSIP2 GABRB2 GALNS GALNT2 GATA5 GBA2 GCLC GGCX GJB2 GJC2 GLCCI1 GRHL3 GSC HECW2 HELLS HLA-DRB1 HMCN1 HMX1 HRAS HSPD1 HYDIN IARS2 ICOS IFT54 IGFALS IGSF10 IGSF3 IL6R IMPG1 INF2 INTS1 IQSEC1 IRF8 IRS4 ITGA8 JAK2 JPH1 KANK1 KCNC3 KCND3 KIAA1549 KIDINS220 KIF1C KLHL10 KRT14 KRT18 LAMA1 LAMC3 LARGE1 LAT LFNG LHB LMBR1 LMNA LOXL1 LRP2 MAFA MAPK8IP1 MAPK8IP3 MARS2 MCM3AP MED12 MEGF10 MGAT2 MGP MN1 MPDZ MPL MRPS22 MSR1 MSRB3 MTMR14 MUC5B MYH11 MYO15A MYO18B MYO6 NADSYN1 NCAPD2 NCAPG2 NCAPH NCF1 NDE1 NDUFAF5 NFKB2 NGLY1 NIPSNAP3A NKX2-1 NLRP14 NNT NOTCH1 NPR3 ODAD1 OTOF OTOGL P4HA2 PAPSS2 PARN PCNT PDZD7 PER3 PFN3 PHKG2 PIBF1 PIEZO1 PIGO PIK3R2 PIP5K1C PLEKHG2 PLIN1 PMS1 POLR1A POMGNT2 PPP1R12A PRDM8 PRKDC PROC PRODH PRSS1 PSPH PTPN23 RANBP2 RASGRP1 RBCK1 RERE RFT1 RFXAP RLIM ROBO3 ROM1 RORB RP1L1 RPS19 RPS26 RSPO1 RSPO4 RTEL1 SARDH SARS2 SCN5A SDHA SEC63 SECISBP2 SERAC1 SERPINA1 SERPINA7 SERPINB8 SH3GL1 SHPK SLC12A1 SLC13A3 SLC14A1 SLC19A2 SLC1A2 SLC25A15 SLC26A3 SLC2A10 SLC6A5 SLCO1B3 SMAD6 SMPD4 SNRNP48 SORT1 SOX10 SPTBN2 SPTLC2 SRGAP1 STAT1 STRC STT3A SYNE1 SYNPO TANC2 TBC1D4 TBCE TBX3 TCHH TELO2 TENM4 TENT5A TGM6 THBS2 TMEM165 TMEM260 TMLHE TPO TPRN TRIM37 TRMT5 TRRAP TTC19 TTC7A TTN TUBA3D TUBB8 TUBGCP2 TULP1 TUSC3 UBE3B UGT1A1 UNC13D UPB1 UPF3B USH2A VARS2 VEGFA VLDLR VPS11 VWF WDR11 WWC1 ZMYND10 ZNF141 ZNF462 ZP3
